Gene lists read by software from the paper's tables and supplementary files (Rummagene). Names were converted to human gene symbols, whatever the organism studied; row order is not kept.

Genes (9): CCR2 HLA-A HLA-B HLA-C HLA-E HLA-F IL6 LTF MMP8
Column: 41598_2025_86761_MOESM5_ESM.xlsx-tableS3-Unnamed_1; 41598_2025_86761_MOESM5_ESM.xlsx-tableS3-Unnamed_2

Genes (10): ACP3 ANKLE2 APAF1 ATP6V0A1 FBXO15 H2BC8 HERC3 IST1 UBA52 YWHAQ
Column: 41598_2025_86761_MOESM6_ESM.xlsx-Planilha1-Unnamed_2

Paper: PMC11861634
